Gene lists read by software from the paper's tables and supplementary files (Rummagene). Names were converted to human gene symbols, whatever the organism studied; row order is not kept.

Genes (25): ACSL4, ATG5, ATG7, BECN1, CS, DLST, FDX1, FTH1, FTL, GLS, GPX4, GSS, HMOX1, LDHA, LPCAT3, MAP1LC3B, NCOA4, NFE2L2, NOX1, PCBP2, RPL8, SLC40A1, SLC7A11, TFRC, TP53
Column: mmc1.docx-0-Gene

Paper: PMC13722063
